Source: Rummagene, which extracts columns of genes from supplementary tables. Genes are given as human symbols even where the study used another organism, and not in the table's order.

Genes (19): AGAP2, ATCAY, BCL2A1, C1R, C5AR1, CD163, CHI3L2, CMKLR1, CXCL10, CXCL11, DLL3, GPC2, HLA-DPA1, HLA-DQA1, HLA-DQB1, LTF, NNAT, TACC3, VGF
Column: main.nxml-Table_1-Gene1

Genes (17): DLL3, HLA-DMA, HLA-DPB1, HLA-DQB1, LOXL1, LUM, MMP7, NNAT, NSG2, POSTN, RNASE6, RPRM, SAA1, VGF, VOPP1, ZDHHC22, ZNF488
Column: main.nxml-Table_1-Gene2

Paper: PMC11492119
